Paper: PMC3016268
Source: Rummagene, which extracts columns of genes from supplementary tables. Genes are given as human symbols even where the study used another organism, and not in the table's order.

Column: 1756-0500-3-341.nxml--Unnamed_13
Caption: applications and identify the hotspots of genomic aberrations involving cancer development. A total of **3**  Aberrations in the intergenic regionDownstreamFOXI1COG1MESP2LMF1DYRK2BICD2C13orf26NUFIP1FCGR1ATGFBR1
Genes (6): SSTR2, IPPK, DOCK2, MESP1, SLC4A3, MEDAG

Column: 1756-0500-3-341.nxml--Unnamed_14; 1756-0500-3-341-S2.XLS-Sheet1-Unnamed_18
Genes (19): MUC2, GRIK4, FERMT1, TYK2, HYDIN, MCC, UBAP2, ST6GALNAC6, ZFYVE28, WASF3, SDK2, FHIT, NDST1, ZDHHC14, STK3, PDE1A, NCOR2, TRAPPC12, CDH23

Column: 1756-0500-3-341.nxml--Unnamed_15
Genes (10): BICD2, COG1, FCGR1A, FOXI1, MESP2, LMF1, TEX26, TGFBR1, NUFIP1, DYRK2

Column: 1756-0500-3-341-S3.XLS-Sheet1-Unnamed_17
Caption: applications and identify the hotspots of genomic aberrations involving cancer development. A total of **3**  Additional file 3Supplementary table S3. Aberrations in the intergenic region  Click here for file
Genes (7): MEDAG, SSTR2, IPPK, SLC4A3, DCDC2, DOCK2, MESP1

Column: 1756-0500-3-341-S3.XLS-Sheet1-Unnamed_19
Genes (11): TEX26, DYRK2, FOXI1, SPANXA1, BICD2, LMF1, MESP2, COG1, FCGR1A, NUFIP1, TGFBR1
